Gene lists read by software from the paper's tables and supplementary files (Rummagene). Names were converted to human gene symbols, whatever the organism studied; row order is not kept.

Genes (92): AKR1A1 ALDOA ANXA2 APOC2 ARG1 BASP1 BCL2L11 BTG1 C5AR1 CAPG CARD19 CCL3 CCL4 CCRL2 CD14 CD38 CD44 CD63 CD68 CD86 CDKN1A CLEC4D CLEC4E CLEC6A CREG1 CTSB CTSD CTSL CXCL16 CXCL2 CYBB DUSP2 FABP5 FN1 FTH1 FTL GAPDH GNA13 GPNMB GRN GSR HEXA HIF1A HMOX1 IL1B LAMP1 LGMN LIPA LRRFIP1 MALT1 MARCKSL1 MIF MSRB1 NFKB1 NFKBIB NLRP3 OASL PGK1 PKM PLA2G7 PLAUR PLD3 PRDX5 PRDX6 PSAP PTAFR PTGS2 RAB11FIP1 RAB8B S100A10 S100A11 S100A4 S100A6 SDC4 SLC3A2 SLC48A1 SLC7A11 SMOX SOD2 SRGN SYNGR1 TGM2 THBS1 TLR2 TMSB10 TNFAIP2 TNFRSF1B TNIP1 TRAF1 TXN TXNRD1 ZEB2
Column: Table_3.xlsx-gene-Table_S3_The_100_genes_in_the_yellow_and_brown_modules

Genes (6): ELANE IL10 IL17A IL2 IL5 IL6
Column: Table_5.xlsx-Sheet1-Patient

Paper: PMC11228246
